Paper: PMC3351747
Gene lists read by software from the paper's tables and supplementary files (Rummagene). Names were converted to human gene symbols, whatever the organism studied; row order is not kept.

Column: 1744-8069-8-14.nxml--mRNA; 1744-8069-8-14.pdf-2-mRNA
Caption: MeCP2 expression in the superficial dorsal horn was analysed using RT-qPCR. MeCP2 isoforms e**1**  Primers sequence for RT-qPCR and results of RT-qPCR analysisMeCP2 e1MeCP2 e2FKBP5SGK1SULT1a1DNMT1DNMT3aDNMT3bHDAC1HDAC2HDAC5β-ActinHGPRT
Genes (7): HPRT1, HDAC1, HDAC5, HDAC2, SGK1, DNMT1, FKBP5
